Paper: PMC11722102
Gene lists read by software from the paper's tables and supplementary files (Rummagene). Names were converted to human gene symbols, whatever the organism studied; row order is not kept.

Column: mmc1.pdf-1-Gene; mmc2.pdf-22-Gene
Genes (10): CDK8, CYLD, EP300, GNA11, JAK1, NFE2L2, NFKBIA, PKHD1, RAD51C, TP53
